Paper: PMC11538701
Source: Rummagene, which extracts columns of genes from supplementary tables. Genes are given as human symbols even where the study used another organism, and not in the table's order.

Column: ADVS-11-2400340-s001.docx-1-Gene_name
Genes (6): ATG5, ATG7, HDAC6, NBR1, SQSTM1, TOLLIP
